Paper: PMC6109081 (part 2 of 6)
Source: Rummagene, which extracts columns of genes from supplementary tables. Genes are given as human symbols even where the study used another organism, and not in the table's order.

Column: 41598_2018_30579_MOESM3_ESM.xlsx-BiologicalProcess-ensembl_gene_id
Caption: and the number of genes associated to them are shown in the Dataset # **3**  Dataset 3
Genes (1485): A1BG, ABAT, ABCA13, ABCB1, ABCC1, ABCC2, ABCC4, ABI3BP, ABL2, ACAA1, ACADM, ACADSB, ACAN, ACKR3, ACLY, ACOX1, ACOX2, ACOX3, ACP3, ACTA1, ACTA2, ACTC1, ACTG2, ACTN2, ACVR1, ADA, ADAM12, ADAM8, ADAMTS4, ADAMTS9, ADAMTSL4, ADCY3, ADCYAP1, ADGRE2, ADGRF5, ADGRL2, ADH1A, ADH1C, ADH6, ADH7, ADK, ADORA1, ADORA2B, ADRA1D, ADRA2A, ADRB2, AFDN, AGK, AGR2, AGRN, AHRR, AIFM2, AIM2, AJUBA, AKAP13, AKR1A1, AKR1B10, AKR1C2, AKR1C3, ALAD, ALB, ALCAM, ALDH1A1, ALDH1A3, ALDH1L1, ALDH1L2, ALDH2, ALDH3A1, ALDH3A2, ALDH4A1, ALDH7A1, ALDH9A1, ALDOA, ALDOC, ALOX12, ALOX15B, AMFR, AMIGO2, ANGPT2, ANGPTL7, ANK3, ANKRD1, ANLN, ANO1, ANP32A, ANXA1, ANXA11, ANXA2, ANXA3, AOC3, AOX1, AP1B1, AP1G1, AP1S2, AP2A2, APBB2, APC, APC2, APEH, APEX1, APLN, APOA2, APOE, APOL1, APOLD1, APP, AQP1, AR, ARF6, ARG1, ARHGAP10, ARHGAP5, ARHGDIA, ARHGEF18, ARSI, ASAH1, ASB2, ASB9, ASH1L, ASIC2, ASNS, ASPHD1, ASPM, ATF3, ATF4, ATG7, ATP1A1, ATP1B1, ATXN7, AURKA, AURKB, AZGP1, B2M, B4GALT1, BACH1, BAD, BAMBI, BARX1, BBC3, BBOX1, BCHE, BCL11A, BCL2, BCL2A1, BGN, BID, BIRC2, BIRC3, BIRC5, BLNK, BMP5, BMP8B, BMX, BNC1, BNIP3L, BOC, BPIFB2, BRCA1, BRCA2, BRIP1, BRMS1, BSG, BST2, BTC, BTG2, BUB1, BUB1B, C1QBP, CA3, CA9, CALML5, CALR, CALU, CAMK1D, CAND1, CAP1, CAPN1, CAPNS2, CARD14, CASP3, CASP6, CASP8, CAV1, CAV2, CBL, CBR1, CBR3, CBS, CCL11, CCL19, CCL20, CCL3, CCL3L3, CCL4, CCL8, CCN1, CCN2, CCN4, CCN5, CCNB1, CCNB2, CCND1, CCND3, CCNDBP1, CCNE1, CCNG2, CCNH, CCR1, CCT5, CCT8, CD14, CD2, CD38, CD44, CD46, CD59, CD83, CDA, CDC20, CDC25A, CDC25B, CDC37, CDC45, CDC6, CDCA2, CDCA3, CDCA5, CDCA7, CDCA8, CDH1, CDH11, CDH19, CDH22, CDH3, CDK1, CDK13, CDK14, CDK16, CDK2, CDK2AP2, CDK4, CDK6, CDKL5, CDKN1A, CDKN2A, CDKN2B, CDKN3, CDX2, CEACAM1, CEACAM3, CEACAM5, CEACAM6, CEBPB, CEMIP, CENPA, CENPE, CENPF, CENPN, CENPW, CEP55, CES1, CFL1, CGRRF1, CH25H, CHEK1, CHEK2, CHI3L1, CHM, CHRDL1, CHST11, CHST2, CHTF18, CIMAP2, CITED2, CKS1B, CKS2, CLDN1, CLDN10, CLDN3, CLDN5, CLDN7, CLEC3B, CLIC4, CLK1, CLSTN1, CLTC, CLU, CMPK2, CNBP, CNN2, CNN3, CNTN2, COL10A1, COL11A1, COL12A1, COL13A1, COL14A1, COL18A1, COL1A1, COL1A2, COL27A1, COL3A1, COL4A1, COL4A2, COL4A4, COL4A6, COL5A1, COL5A2, COL5A3, COL6A1, COL6A2, COL6A3, COL7A1, COL8A1, CORO1A, COTL1, CP, CPEB4, CPNE3, CPPED1, CPT1A, CRABP2, CRIP1, CRIP2, CRISP3, CRKL, CRLF1, CRNN, CRYAB, CRYL1, CRYM, CSDE1, CSE1L, CSF1, CSF2, CSF3, CSK, CSNK1A1, CSNK1E, CST3, CSTA, CSTB, CTLA4, CTNNA1, CTNNA2, CTNNA3, CTNNB1, CTNND1, CTSB, CTSC, CTSD, CTSG, CTSH, CTSK, CTSL, CTSZ, CUX1, CXCL1, CXCL10, CXCL11, CXCL12, CXCL13, CXCL14, CXCL17, CXCL2, CXCL3, CXCL5, CXCL6, CXCL8, CXCL9, CXCR2, CYB5R3, CYBRD1, CYCS, CYP11B1, CYP1A1, CYP1B1, CYP24A1, CYP26A1, CYP27B1, CYP2C18, CYP2C9, CYP2E1, CYP2J2, CYP3A4, CYP3A5, CYP3A7, CYP4B1, CYP4F12, CYP4F8, CYP4X1, CYRIB, CYTL1, DAB2, DAPK1, DBF4, DBNL, DBP, DCAF13, DCC, DCLK1, DCN, DDX60, DES, DGKA, DGKD, DHCR24, DHCR7, DHRS1, DHRS3, DHRS9, DHX9, DIABLO, DKK3, DLC1, DLGAP5, DMD, DMRTA1, DNAJA1, DNAJA3, DNMT3B, DPT, DSCC1, DSG2, DSP, DST, DTL, DUOX1, DUSP1, DUSP10, DUSP22, DUSP6, DVL1, DVL3, DYNLT3, DYRK3, E2F1, E2F3, E2F5, E2F6, E2F7, E2F8, EBF3, ECM1, ECT2, EDA, EDN3, EDNRA, EDNRB, EEF1G, EEF2, EFNA1, EFNA3, EFNB1, EFNB2, EFNB3, EFS, EGFL6, EGFR, EGR1, EHF, EIF2AK2, EIF5A2, ELF3, ELK1, EMP1, ENG, ENO1, ENTPD1, EP300, EPB41L4B, EPC1, EPCAM, EPGN, EPHA1, EPHA2, EPHB1, EPHX1, EPHX2, ERBB2, ERBB3, ERCC2, EREG, ERH, ERO1A, ESM1, ESPL1, ETFA, ETFDH, ETHE1, EVA1A, EVPL, EZR, F10, F13A1, F2R, F2RL1, FA2H, FABP3, FADD, FADS1, FADS2, FAM3C, FANCA, FANCE, FANCG, FANCI, FAP, FAS, FASN, FAT1, FAXDC2, FBLIM1, FBLN1, FBN2, FBXL16, FBXL19, FBXO30, FBXO5, FBXW7, FCGR2A, FCGR3B, FEN1, FER, FGF18, FGFR1, FGFR2, FGFR3, FGR, FHIT, FHL2, FIGNL1, FLG, FLI1, FLNA, FLT1, FLT3, FMO2, FN1, FOS, FOSB, FOSL1, FOXM1, FOXO1, FOXP1, FPR1, FRS2, FSTL1, FTH1, FTL, FXR1, FXYD1, FYN, FZD6, FZD9, G6PD, GAB2, GADD45A, GADD45B, GADD45G, GAL, GAPDH, GAS1, GATA4, GATA5, GBP5, GCLC, GCLM, GCNT2, GDF10, GDI2, GEM, GGA1, GGH, GINS1, GLI1, GLIPR1, GLP2R, GMNN, GNA12, GNAO1, GNAQ, GNE, GNG12, GNRHR, GOLM1, GOLPH3, GOT2, GP1BB, GPD1L, GPER1, GPNMB, GPX3, GPX7, GPX8, GRB2, GRB7, GRHL1, GRHL3, GRIN2A, GRIN2B, GSK3B, GSN, GSR, GSS, GSTM2, GSTO1, GSTP1, GTF2H3, GTSE1, H2AX, H3-3A, H4C1, H4C11, H4C12, H4C9, HAS3, HAVCR2, HAX1, HBA2, HBB, HBE1, HBEGF, HCK, HDAC5, HDAC9, HEBP2, HELLS, HELQ, HEMGN, HES1, HES4, HEXB, HEY1, HIF1A, HIGD1A, HIPK2, HK1, HLA-DRA, HLCS, HLTF, HMGA2, HMGB2, HMGCS1, HMGN5, HNRNPC, HNRNPK, HNRNPU, HOXA9, HPGD, HPSE, HSD11B1, HSD17B4, HSP90AA1, HSP90AB1, HSP90B1, HSPA5, HSPA6, HSPA9, HSPD1, HSPE1, HTR2A, HTRA1, ICAM1, ICAM3, ICAM4, ID1, ID2, ID4, IDH1, IDO1, IFI16, IFI30, IFI44, IFIT2, IFIT3, IFITM1, IFNG, IGF2, IGFBP2, IGFBP3, IGFBP6, IGFBP7, IGHMBP2, IKZF2, IL11, IL13, IL17D, IL18, IL18BP, IL1A, IL1B, IL1RN, IL2, IL22, IL24, IL2RA, IL32, IL33, IL34, IL36A, IL36G, IL4I1, IL6, IL7R, INHBA, IQGAP1, IQGAP2, IRAK1, IRS1, ISL1, ITCH, ITGA11, ITGA3, ITGA6, ITGA7, ITGA8, ITGA9, ITGAV, ITGAX, ITGB1, ITGB1BP1, ITGB4, ITPR2, IVL, IVNS1ABP, JAG2, JAK2, JUND, KALRN, KAT2B, KAZN, KCNH1, KCNMA1, KCNMB1, KIF11, KIF14, KIF23, KIF2C, KIFC1, KLF4, KLF5, KLK10, KLK12, KLK13, KLK6, KNL1, KNSTRN, KNTC1, KPNB1, KRT1, KRT10, KRT13, KRT14, KRT15, KRT16, KRT17, KRT19, KRT2, KRT24, KRT31, KRT32, KRT4, KRT6A, KRT6B, KRT7, KRT71, KRT77, KRT78, KRT8, KRT9, LAMA1, LAMA3, LAMA5, LAMB1, LAMB3, LAMB4, LAMC2, LAMP3, LBP, LCE2A, LCN2, LCP1, LCP2, LDHAL6B, LDHB, LDHD, LEF1, LEPR, LGALS1, LGALS3, LGALS3BP, LGALS7B, LHCGR, LHFPL2, LIFR, LIMS2, LLGL2, LMO7, LMOD1, LOX, LOXL2, LPP, LRG1, LRP5, LRP8, LRRC15, LRRK2, LTA4H, LTBP1, LTBR, LTF, LUM, LY9, LY96, LYN, LYVE1, LYZ, LZTS1, MAB21L2, MAD2L1, MAD2L2, MAGEA3, MALT1, MAML3, MAOA, MAOB, MAP2K4, MAP3K11, MAP3K20, MAP3K21, MAP3K4, MAP3K9, MAPK1, MAPK13, MAPK14, MAPK3, MAPK7, MAPK8, MAPKAPK3, MAPRE1, MARCKSL1, MB, MBD2, MCAM, MCF2L, MCM2, MCM4, MCM5, MCM6, MCM7, MCM8, MDK, MDM2, MDM4, ME1, ME2, MEIS1, MELK, MELTF, MFAP2, MFAP4, MGLL, MGMT, MGST2, MIF, MISP, MLF1, MLLT11, MMP1, MMP10, MMP12, MMP13, MMP14, MMP16, MMP19, MMP2, MMP3, MMP7, MMP9, MMRN1, MPG, MPZL2, MRE11, MSH2, MSN, MSRA, MT3, MTHFD1L, MTHFD2, MTHFR, MUC1, MUTYH, MX1, MXRA8, MYCN, MYD88, MYDGF, MYH11, MYH13, MYH3, MYH4, MYH6, MYH7, MYH9, MYL1, MYL3, MYL5, MYL6B, MYL9, MYLK, MYO18A, MYO6, MYOC, MYOCD, MYOM1, NAIP, NAMPT, NAP1L1, NAPRT, NASP, NBEAL2, NBPF11, NCAM1, NCAPG, NCAPH, NCF2, NCOA3, NCOR1, NDC80, NECTIN4, NEDD9, NEFL, NEK2, NEO1, NET1, NF2, NFAT5, NFATC1, NFATC4, NFIL3, NIBAN2, NID1, NID2, NLGN1, NLGN4X, NLRP1, NMB, NME2, NMI, NNMT, NOCT, NOLC1, NOS1, NOTCH2, NOX4, NOXO1, NPM1, NPPC, NR3C1, NR4A3, NRG1, NRP2, NRXN3, NTF3, NTN1, NTRK2, NUAK1, NUCLEOLIN, NUDT1, NUF2, NUSAP1, OASL, OBSCN, ODC1, OIP5, OLFML2B, OSM, OSR2, OSTF1, OVOL1, OXTR, P3H1, P4HA1, P4HA2, P4HA3, P4HB, PACS1, PAFAH1B2, PAK1, PAOX, PAPPA, PARD3, PARK7, PARVA, PAX3, PAX7, PAX8, PAX9, PCDH1, PCDH10, PCDH17, PCDH19, PCNA, PCSK9, PDCD4, PDCD6IP, PDE4D, PDGFA, PDGFRA, PDGFRB, PDIA3, PDIA4, PDIA5, PDIA6, PDPN, PDS5A, PDXK, PDZD2, PELI1, PF4, PGA5, PGAM1, PGD, PGF, PGK1, PGM2, PGM5, PGRMC1, PHACTR2, PHYHD1, PI3, PIAS1, PID1, PIK3C2B, PIK3C2G, PIK3C3, PIK3R1, PIM1, PIM2, PIMREG, PINK1, PKM, PKMYT1, PKP2, PKP3, PLA2G4B, PLAC8, PLAU, PLAUR, PLCB1, PLCD1, PLCE1, PLCL2, PLD1, PLEK, PLK1, PLK2, PLOD1, PLOD2, PLP1, PLXNB1, PMS2, PNP, PNPT1, POLB, POLN, POLQ, POSTN, PPBP, PPL, PPP1CB, PPP1R13L, PPP2CA, PRC1, PRDM1, PRDX1, PRDX2, PRDX3, PRDX6, PRKAR1A, PRKAR2A, PRKCA, PRKCD, PRKCE, PRKCI, PRKCSH, PRKCZ, PRKD2, PRKDC, PRNP, PRR5L, PRSS2, PRSS23, PRSS3, PSAP, PSMA1, PSMA3, PSMA4, PSMA6, PSMA7, PSMB1, PSMB10, PSMB2, PSMB3, PSMB4, PSMB5, PSMD6, PSME1, PSME2, PTAFR, PTGDS, PTGIS, PTGR1, PTGS1, PTGS2, PTHLH, PTK6, PTK7, PTN, PTPN2, PTPRO, PTTG1, PTX3, PXDN, PYCARD, PYCR1, PYGB, PYGL, QSOX1, RAB10, RAB11A, RAB11B, RAB14, RAB18, RAB23, RAB25, RAB27A, RAB2A, RAB31, RAB3D, RAB5A, RAB5B, RAB7A, RAB9A, RAC1, RAC2, RACGAP1, RAD51, RAD51AP1, RAD52, RAD54B, RAD54L, RAD9A, RAF1, RALB, RAP1A, RAP2A, RAP2C, RAPGEF3, RARB, RARG, RASGRP1, RASSF1, RB1, RBBP8, RBL1, RBL2, RBPMS, RDH12, RECK, RECQL5, RELB, RFC3, RFC5, RGN, RGS14, RGS19, RHCG, RHEB, RHOA, RHOD, RIGI, RIOK3, RIPK4, RIT1, RND3, RNF4, ROBO2, ROCK2, ROM1, RORA, RPA1, RPL15, RPN2, RPS3, RPS4X, RPS6, RPS7, RPSA, RRM2, RSAD2, RUNX1, RUNX2, RUNX3, RXRG, S100A10, S100A11, S100A14, S100A7, S100A8, S100A9, S100B, S100P, SAP18, SAR1B, SCCPDH, SCEL, SCGB3A1, SCIN, SCN10A, SDC1, SDC4, SDR16C5, SEC16B, SELENOP, SEM1, SEMA3C, SEMA5A, SEMA5B, SEPTIN5, SERPINB1, SERPINB2, SERPINB3, SERPINB6, SERPINC1, SERPINE1, SERPINH1, SFN, SFRP1, SFRP2, SFRP4, SGCA, SGO2, SH2B3, SH3BP4, SHC1, SHMT2, SHOX2, SIX1, SIX4, SKA3, SKAP2, SKIL, SKP2, SLA, SLC1A2, SLC1A3, SLC29A2, SLC2A3, SLC2A4, SLC33A1, SLC44A2, SLC6A1, SLC6A4, SLC6A8, SLMAP, SLPI, SLURP1, SMAD1, SMAD5, SMARCA2, SMARCA4, SMC1A, SMC2, SMOC2, SMUG1, SNAI1, SNAI2, SNTA1, SNX13, SNX3, SNX9, SOCS2, SOCS3, SOCS5, SOD1, SOD3, SORBS1, SORBS2, SOX11, SOX17, SOX4, SOX6, SOX8, SPAG5, SPARC, SPARCL1, SPDL1, SPHK1, SPINK5, SPINT1, SPP1, SPR, SPRR1A, SPRR2B, SPRR2D, SPRR3, SPTAN1, SRGN, SRPX, SST, STAT3, STAT5B, STC2, STEAP1, STEAP3, STIL, STK17A, STK17B, STK3, STK39, STK40, STMN1, STRADB, STT3B, STYK1, SUMF1, SYNCRIP, SYNGR1, TAF9, TAGLN, TAGLN2, TBL1XR1, TBXAS1, TCAF2, TCIM, TDG, TDO2, TEC, TECR, TENM2, TENM3, TESK2, TF, TFAP2A, TFAP2B, TFAP2C, TFF2, TGFB1, TGFBI, TGFBR2, TGFBR3, TGM1, TGM2, TGM3, TGS1, THBS1, THBS2, THY1, TIAM1, TICAM1, TIMELESS, TIMP1, TIMP2, TIPIN, TLR2, TLR3, TLR4, TM7SF2, TMBIM1, TMEFF2, TMEM100, TMEM132A, TMEM79, TMOD1, TMPRSS11A, TMT1A, TNC, TNFAIP3, TNFAIP6, TNFRSF10B, TNFRSF12A, TNFRSF13B, TNFRSF18, TNFRSF6B, TNFSF10, TNFSF18, TNFSF4, TNNI1, TNNI2, TNNT2, TNR, TOLLIP, TOP2A, TOP3B, TOPBP1, TP53, TP53I3, TP53INP2, TP63, TP73, TPM1, TPM2, TPM3, TPSAB1, TPT1, TPX2, TRAF5, TRAIP, TRAPPC1, TRIM38, TRIM6, TRIM63, TRIO, TRIOBP, TRNP1, TROAP, TSHB, TSPO, TST, TTK, TUBA1C, TUBB4B, TUFM, TWIST1, TXNDC17, TXNDC5, TXNIP, TXNL1, TXNRD1, TYMP, TYMS, TYRO3, UBE2C, UBE2S, UHRF1, UNC13B, UPK1A, VAT1, VAV2, VAV3, VCAN, VCL, VCP, VDAC1, VDR, VEGFA, VEGFD, VEZF1, VIT, VMP1, VPS4B, VRK1, VWA1, WAPL, WARS1, WASF2, WASL, WNT2, WNT5A, WNT5B, WNT7A, WRN, WT1, WWOX, XBP1, XPC, XPR1, XRCC1, XRCC5, XRCC6, YBX1, YWHAH, YWHAZ, YY1, ZAP70, ZBTB16, ZBTB49, ZC3H12A, ZNF33A, ZNF382, ZNF750, ZNF91, ZWINT

Column: 41598_2018_30579_MOESM3_ESM.xlsx-BiologicalProcess-external_gene_name
Caption: and the number of genes associated to them are shown in the Dataset # **3**  Dataset 3
Genes (1517): A1BG, ABAT, ABCA13, ABCB1, ABCC1, ABCC2, ABCC4, ABI3BP, ABL2, ABR, ACAA1, ACADM, ACADSB, ACAN, ACKR3, ACLY, ACOX1, ACOX2, ACOX3, ACP3, ACTA1, ACTA2, ACTC1, ACTG2, ACTN2, ACVR1, ADA, ADAM12, ADAM8, ADAMTS4, ADAMTS9, ADAMTSL4, ADCY3, ADCYAP1, ADGRE2, ADGRF5, ADGRL2, ADH1A, ADH1C, ADH6, ADH7, ADK, ADORA1, ADORA2B, ADRA1D, ADRA2A, ADRB2, AFDN, AGER, AGK, AGR2, AGRN, AHRR, AIFM2, AIM2, AJUBA, AKAP13, AKR1A1, AKR1B10, AKR1C2, AKR1C3, ALAD, ALB, ALCAM, ALDH1A1, ALDH1A3, ALDH1L1, ALDH1L2, ALDH2, ALDH3A1, ALDH3A2, ALDH4A1, ALDH7A1, ALDH9A1, ALDOA, ALDOC, ALOX12, ALOX15B, AMFR, AMIGO2, ANGPT2, ANGPTL7, ANK3, ANKRD1, ANLN, ANO1, ANP32A, ANXA1, ANXA11, ANXA2, ANXA3, AOC3, AOX1, AP1B1, AP1G1, AP1S2, AP2A2, APBB2, APC, APC2, APEH, APEX1, APLN, APOA2, APOE, APOL1, APOLD1, APP, AQP1, AR, ARF6, ARG1, ARHGAP10, ARHGAP5, ARHGDIA, ARHGEF18, ARHGEF26, ARSI, ASAH1, ASB2, ASB9, ASH1L, ASIC2, ASNS, ASPHD1, ASPM, ATF3, ATF4, ATG7, ATP1A1, ATP1B1, ATXN7, AURKA, AURKB, AZGP1, B2M, B4GALT1, BACH1, BAD, BAMBI, BARX1, BBC3, BBOX1, BCHE, BCL11A, BCL2, BCL2A1, BGN, BHLHE40, BID, BIRC2, BIRC3, BIRC5, BLNK, BMP5, BMP8B, BMX, BNC1, BNIP3L, BOC, BPIFB2, BRCA1, BRCA2, BRIP1, BRMS1, BSG, BST2, BTC, BTG2, BUB1, BUB1B, C1QBP, CA3, CA9, CALML5, CALR, CALU, CAMK1D, CAND1, CAP1, CAPN1, CAPNS2, CARD14, CASP3, CASP6, CASP8, CAV1, CAV2, CBL, CBR1, CBR3, CBS, CCL11, CCL15, CCL19, CCL20, CCL3, CCL3L1, CCL4, CCL5, CCL8, CCN1, CCN2, CCN4, CCN5, CCNB1, CCNB2, CCND1, CCND3, CCNDBP1, CCNE1, CCNG2, CCNH, CCR1, CCT5, CCT8, CD14, CD2, CD38, CD44, CD46, CD59, CD83, CDA, CDC20, CDC25A, CDC25B, CDC37, CDC45, CDC6, CDCA2, CDCA3, CDCA5, CDCA7, CDCA8, CDH1, CDH11, CDH19, CDH22, CDH3, CDK1, CDK13, CDK14, CDK16, CDK2, CDK2AP2, CDK4, CDK6, CDK7, CDKL5, CDKN1A, CDKN1C, CDKN2A, CDKN2B, CDKN3, CDX2, CEACAM1, CEACAM3, CEACAM5, CEACAM6, CEBPB, CEMIP, CENPA, CENPE, CENPF, CENPN, CENPW, CEP55, CES1, CFD, CFL1, CGRRF1, CH25H, CHEK1, CHEK2, CHI3L1, CHM, CHRDL1, CHST11, CHST2, CHTF18, CIMAP2, CITED2, CKS1B, CKS2, CLDN1, CLDN10, CLDN3, CLDN5, CLDN7, CLEC3B, CLIC4, CLK1, CLSTN1, CLTC, CLU, CMPK2, CNBP, CNN2, CNN3, CNTN2, COL10A1, COL11A1, COL12A1, COL13A1, COL14A1, COL18A1, COL1A1, COL1A2, COL27A1, COL3A1, COL4A1, COL4A2, COL4A4, COL4A6, COL5A1, COL5A2, COL5A3, COL6A1, COL6A2, COL6A3, COL7A1, COL8A1, CORO1A, COTL1, CP, CPEB2, CPEB4, CPNE3, CPPED1, CPT1A, CRABP2, CRIP1, CRIP2, CRISP3, CRKL, CRLF1, CRNN, CRYAB, CRYL1, CRYM, CSDE1, CSE1L, CSF1, CSF2, CSF3, CSK, CSNK1A1, CSNK1E, CST3, CSTA, CSTB, CTLA4, CTNNA1, CTNNA2, CTNNA3, CTNNB1, CTNND1, CTSB, CTSC, CTSD, CTSG, CTSH, CTSK, CTSL, CTSZ, CUX1, CXCL1, CXCL10, CXCL11, CXCL12, CXCL13, CXCL14, CXCL17, CXCL2, CXCL3, CXCL5, CXCL6, CXCL8, CXCL9, CXCR2, CYB5R3, CYBRD1, CYCS, CYP11B1, CYP1A1, CYP1B1, CYP24A1, CYP26A1, CYP27B1, CYP2C18, CYP2C9, CYP2E1, CYP2J2, CYP3A4, CYP3A5, CYP3A7, CYP4B1, CYP4F12, CYP4F8, CYP4X1, CYRIB, CYTL1, DAB2, DAPK1, DAXX, DBF4, DBNL, DBP, DCAF13, DCC, DCLK1, DCN, DDX60, DES, DGKA, DGKD, DHCR24, DHCR7, DHRS1, DHRS3, DHRS9, DHX9, DIABLO, DKK3, DLC1, DLGAP5, DMD, DMRTA1, DNAJA1, DNAJA3, DNMT3B, DPT, DSCC1, DSG2, DSP, DST, DTL, DUOX1, DUSP1, DUSP10, DUSP22, DUSP6, DVL1, DVL3, DYNLT3, DYRK3, E2F1, E2F3, E2F5, E2F6, E2F7, E2F8, EBF3, ECM1, ECT2, EDA, EDN3, EDNRA, EDNRB, EEF1G, EEF2, EFNA1, EFNA3, EFNB1, EFNB2, EFNB3, EFS, EGFL6, EGFR, EGR1, EHF, EIF2AK2, EIF5A2, ELANE, ELF3, ELK1, EMP1, ENG, ENO1, ENTPD1, EP300, EPB41L4B, EPC1, EPCAM, EPGN, EPHA1, EPHA2, EPHB1, EPHX1, EPHX2, ERBB2, ERBB3, ERCC2, EREG, ERH, ERO1A, ESM1, ESPL1, ETFA, ETFDH, ETHE1, EVA1A, EVPL, EZR, F10, F13A1, F2R, F2RL1, FA2H, FABP3, FADD, FADS1, FADS2, FAM3C, FANCA, FANCE, FANCG, FANCI, FAP, FAS, FASN, FAT1, FAXDC2, FBLIM1, FBLN1, FBN2, FBXL16, FBXL19, FBXO30, FBXO5, FBXW7, FCGR2A, FCGR3B, FEN1, FER, FGF18, FGFR1, FGFR2, FGFR3, FGR, FHIT, FHL2, FIGNL1, FLG, FLI1, FLNA, FLT1, FLT3, FMO2, FN1, FOS, FOSB, FOSL1, FOXM1, FOXO1, FOXP1, FPR1, FRS2, FSTL1, FTH1, FTL, FXR1, FXYD1, FYN, FZD6, FZD9, G6PD, GAB2, GADD45A, GADD45B, GADD45G, GAL, GAPDH, GAS1, GATA4, GATA5, GBP5, GCLC, GCLM, GCNT2, GDF10, GDI2, GEM, GGA1, GGH, GINS1, GLI1, GLIPR1, GLP2R, GMNN, GNA12, GNAO1, GNAQ, GNE, GNG12, GNRHR, GOLM1, GOLPH3, GOT2, GP1BB, GPD1L, GPER1, GPNMB, GPX3, GPX7, GPX8, GRB2, GRB7, GREM1, GRHL1, GRHL3, GRIN2A, GRIN2B, GSK3B, GSN, GSR, GSS, GSTM2, GSTO1, GSTP1, GSTT1, GTF2H3, GTSE1, H2AX, H3-3A, H4C1, H4C11, H4C12, H4C9, HAS3, HAVCR2, HAX1, HBA2, HBB, HBE1, HBEGF, HCK, HDAC5, HDAC9, HEBP2, HELLS, HELQ, HEMGN, HES1, HES4, HEXB, HEY1, HIF1A, HIGD1A, HIPK2, HK1, HLA-B, HLA-DRA, HLCS, HLTF, HMGA2, HMGB2, HMGCS1, HMGN5, HNRNPC, HNRNPK, HNRNPU, HOXA9, HPGD, HPSE, HSD11B1, HSD17B4, HSP90AA1, HSP90AB1, HSP90B1, HSPA1A, HSPA5, HSPA6, HSPA9, HSPD1, HSPE1, HTR2A, HTRA1, ICAM1, ICAM3, ICAM4, ID1, ID2, ID3, ID4, IDH1, IDO1, IFI16, IFI30, IFI44, IFIT2, IFIT3, IFITM1, IFNG, IGF2, IGFBP2, IGFBP3, IGFBP6, IGFBP7, IGHMBP2, IKZF2, IL11, IL13, IL17D, IL18, IL18BP, IL1A, IL1B, IL1RN, IL2, IL22, IL24, IL2RA, IL32, IL33, IL34, IL36A, IL36G, IL4I1, IL6, IL7R, INHBA, IQGAP1, IQGAP2, IRAK1, IRF7, IRS1, ISL1, ITCH, ITGA11, ITGA3, ITGA6, ITGA7, ITGA8, ITGA9, ITGAV, ITGAX, ITGB1, ITGB1BP1, ITGB4, ITPR2, IVL, IVNS1ABP, JAG2, JAK2, JUND, KALRN, KAT2B, KAZN, KCNH1, KCNMA1, KCNMB1, KIF11, KIF14, KIF23, KIF2C, KIFC1, KLF4, KLF5, KLK10, KLK12, KLK13, KLK6, KNL1, KNSTRN, KNTC1, KPNB1, KRT1, KRT10, KRT13, KRT14, KRT15, KRT16, KRT17, KRT19, KRT2, KRT20, KRT24, KRT31, KRT32, KRT4, KRT6A, KRT6B, KRT7, KRT71, KRT77, KRT78, KRT8, KRT9, LAMA1, LAMA3, LAMA5, LAMB1, LAMB3, LAMB4, LAMC2, LAMP3, LBP, LCE2A, LCN2, LCP1, LCP2, LDHAL6B, LDHB, LDHD, LEF1, LEPR, LGALS1, LGALS3, LGALS3BP, LGALS7B, LHCGR, LHFPL2, LIFR, LILRB2, LIMS2, LLGL2, LMO7, LMOD1, LOX, LOXL2, LPP, LRG1, LRP5, LRP8, LRRC15, LRRK2, LTA, LTA4H, LTBP1, LTBR, LTF, LUM, LY9, LY96, LYN, LYVE1, LYZ, LZTS1, MAB21L2, MAD2L1, MAD2L2, MAGEA3, MALT1, MAML3, MAOA, MAOB, MAP2K4, MAP3K11, MAP3K20, MAP3K21, MAP3K4, MAP3K9, MAPK1, MAPK13, MAPK14, MAPK3, MAPK7, MAPK8, MAPKAPK3, MAPRE1, MARCKSL1, MB, MBD2, MCAM, MCF2L, MCM2, MCM4, MCM5, MCM6, MCM7, MCM8, MDK, MDM2, MDM4, ME1, ME2, MEIS1, MELK, MELTF, MFAP2, MFAP4, MGLL, MGMT, MGST2, MIF, MISP, MLF1, MLLT11, MMP1, MMP10, MMP11, MMP12, MMP13, MMP14, MMP16, MMP19, MMP2, MMP3, MMP7, MMP9, MMRN1, MPG, MPZL2, MRE11, MSH2, MSN, MSRA, MT3, MTHFD1L, MTHFD2, MTHFR, MUC1, MUTYH, MX1, MXRA8, MYCN, MYD88, MYDGF, MYH11, MYH13, MYH3, MYH4, MYH6, MYH7, MYH9, MYL1, MYL3, MYL5, MYL6B, MYL9, MYLK, MYO18A, MYO6, MYOC, MYOCD, MYOM1, NAIP, NAMPT, NAP1L1, NAPRT, NASP, NBEAL2, NBPF11, NCAM1, NCAPG, NCAPH, NCF2, NCOA3, NCOR1, NDC80, NECTIN4, NEDD9, NEFL, NEK2, NEO1, NET1, NF2, NFAT5, NFATC1, NFATC4, NFIL3, NIBAN2, NID1, NID2, NLGN1, NLGN4X, NLRP1, NMB, NME2, NMI, NNMT, NOCT, NOLC1, NOS1, NOTCH2, NOX4, NOXO1, NPM1, NPPC, NR3C1, NR4A3, NRG1, NRP2, NRXN3, NTF3, NTN1, NTRK2, NUAK1, NUCLEOLIN, NUDT1, NUF2, NUSAP1, OASL, OBSCN, ODC1, OIP5, OLFML2B, OSM, OSR2, OSTF1, OVOL1, OXTR, P3H1, P4HA1, P4HA2, P4HA3, P4HB, PACS1, PADI4, PAFAH1B2, PAK1, PAOX, PAPPA, PARD3, PARK7, PARVA, PAX3, PAX7, PAX8, PAX9, PCDH1, PCDH10, PCDH17, PCDH19, PCNA, PCSK9, PDCD4, PDCD6IP, PDE4D, PDGFA, PDGFRA, PDGFRB, PDIA3, PDIA4, PDIA5, PDIA6, PDPN, PDS5A, PDXK, PDZD2, PELI1, PF4, PGA5, PGAM1, PGD, PGF, PGK1, PGM2, PGM5, PGRMC1, PHACTR2, PHYHD1, PI3, PIAS1, PID1, PIK3C2B, PIK3C2G, PIK3C3, PIK3R1, PIM1, PIM2, PIMREG, PINK1, PKM, PKMYT1, PKP2, PKP3, PLA2G4B, PLAC8, PLAU, PLAUR, PLCB1, PLCD1, PLCE1, PLCL2, PLD1, PLEK, PLK1, PLK2, PLOD1, PLOD2, PLP1, PLXNB1, PMS2, PNP, PNPT1, POLB, POLN, POLQ, POSTN, PPBP, PPL, PPP1CB, PPP1R13L, PPP2CA, PRAME, PRC1, PRDM1, PRDX1, PRDX2, PRDX3, PRDX6, PRKAR1A, PRKAR2A, PRKCA, PRKCD, PRKCE, PRKCI, PRKCSH, PRKCZ, PRKD2, PRKDC, PRNP, PRR5L, PRSS2, PRSS23, PRSS3, PSAP, PSMA1, PSMA3, PSMA4, PSMA6, PSMA7, PSMB1, PSMB10, PSMB2, PSMB3, PSMB4, PSMB5, PSMB9, PSMD6, PSME1, PSME2, PTAFR, PTGDS, PTGIS, PTGR1, PTGS1, PTGS2, PTHLH, PTK6, PTK7, PTN, PTPN2, PTPRK, PTPRO, PTTG1, PTX3, PXDN, PYCARD, PYCR1, PYGB, PYGL, QSOX1, RAB10, RAB11A, RAB11B, RAB14, RAB18, RAB23, RAB25, RAB27A, RAB2A, RAB31, RAB3D, RAB5A, RAB5B, RAB7A, RAB9A, RAC1, RAC2, RACGAP1, RAD51, RAD51AP1, RAD52, RAD54B, RAD54L, RAD9A, RAF1, RALB, RAP1A, RAP2A, RAP2C, RAPGEF3, RARB, RARG, RASGRP1, RASSF1, RB1, RBBP8, RBL1, RBL2, RBPMS, RDH12, RECK, RECQL5, RELB, RFC3, RFC5, RGN, RGS14, RGS19, RHCG, RHEB, RHOA, RHOD, RIGI, RIOK3, RIPK4, RIT1, RND3, RNF4, ROBO2, ROCK2, ROM1, RORA, RPA1, RPL15, RPN2, RPS3, RPS4X, RPS6, RPS7, RPSA, RRM2, RSAD2, RUNX1, RUNX2, RUNX3, RXRG, S100A10, S100A11, S100A14, S100A7, S100A8, S100A9, S100B, S100P, SAP18, SAR1B, SCCPDH, SCEL, SCGB3A1, SCIN, SCN10A, SDC1, SDC4, SDR16C5, SEC16B, SELENOP, SEM1, SEMA3C, SEMA5A, SEMA5B, SEPTIN5, SERPINB1, SERPINB2, SERPINB3, SERPINB6, SERPINC1, SERPINE1, SERPINH1, SFN, SFRP1, SFRP2, SFRP4, SGCA, SGO2, SH2B3, SH3BP4, SHC1, SHMT2, SHOX2, SIX1, SIX4, SKA3, SKAP2, SKIL, SKP2, SLA, SLC1A2, SLC1A3, SLC29A2, SLC2A3, SLC2A4, SLC33A1, SLC44A2, SLC6A1, SLC6A4, SLC6A8, SLMAP, SLPI, SLURP1, SMAD1, SMAD5, SMARCA2, SMARCA4, SMC1A, SMC2, SMOC2, SMUG1, SNAI1, SNAI2, SNTA1, SNX13, SNX3, SNX9, SOCS2, SOCS3, SOCS5, SOD1, SOD2, SOD3, SORBS1, SORBS2, SOX11, SOX17, SOX4, SOX6, SOX8, SPAG5, SPARC, SPARCL1, SPC25, SPDL1, SPHK1, SPINK5, SPINT1, SPP1, SPR, SPRR1A, SPRR2B, SPRR2D, SPRR3, SPTAN1, SRGN, SRPX, SST, STAT3, STAT5B, STC2, STEAP1, STEAP3, STIL, STK17A, STK17B, STK3, STK39, STK40, STMN1, STRADB, STT3B, STYK1, SUMF1, SYNCRIP, SYNGR1, TAF9, TAGLN, TAGLN2, TBL1XR1, TBXAS1, TCAF2, TCIM, TDG, TDO2, TEC, TECR, TENM2, TENM3, TESK2, TF, TFAP2A, TFAP2B, TFAP2C, TFF2, TGFB1, TGFBI, TGFBR2, TGFBR3, TGM1, TGM2, TGM3, TGS1, THBS1, THBS2, THY1, TIAM1, TICAM1, TIMELESS, TIMP1, TIMP2, TIPIN, TLR2, TLR3, TLR4, TM7SF2, TMBIM1, TMEFF2, TMEM100, TMEM132A, TMEM79, TMOD1, TMPRSS11A, TMT1A, TNC, TNFAIP3, TNFAIP6, TNFRSF10B, TNFRSF12A, TNFRSF13B, TNFRSF18, TNFRSF6B, TNFSF10, TNFSF18, TNFSF4, TNNI1, TNNI2, TNNT2, TNR, TNXB, TOLLIP, TOP2A, TOP3B, TOPBP1, TP53, TP53I3, TP53INP2, TP63, TP73, TPM1, TPM2, TPM3, TPO, TPSAB1, TPT1, TPX2, TRAF5, TRAIP, TRAPPC1, TRIM38, TRIM6, TRIM63, TRIO, TRIOBP, TRNP1, TROAP, TSHB, TSPO, TST, TTK, TTYH1, TUBA1C, TUBB, TUBB4B, TUFM, TWIST1, TXNDC17, TXNDC5, TXNIP, TXNL1, TXNRD1, TYMP, TYMS, TYRO3, UBE2C, UBE2S, UHRF1, UNC13B, UPK1A, VAT1, VAV2, VAV3, VCAN, VCL, VCP, VDAC1, VDR, VEGFA, VEGFD, VEZF1, VIT, VMP1, VPS4B, VRK1, VWA1, WAPL, WARS1, WASF2, WASL, WNT2, WNT5A, WNT5B, WNT7A, WRN, WT1, WWOX, XBP1, XPC, XPR1, XRCC1, XRCC5, XRCC6, YBX1, YWHAH, YWHAZ, YY1, ZAP70, ZBTB16, ZBTB49, ZC3H12A, ZNF33A, ZNF382, ZNF750, ZNF91, ZWINT
